Paper: PMC12403962
Gene lists read by software from the paper's tables and supplementary files (Rummagene). Names were converted to human gene symbols, whatever the organism studied; row order is not kept.

Column: 13054_2025_Article_5639.nxml-Table_2-Gene
Genes (10): ALB, C18orf63, C2, C9, GPLD1, ITIH3, PON1, SERPINA4, SERPINC1, SERPINF2

Column: 13054_2025_5639_MOESM3_ESM.xlsx-day1_C1_vs_C0-Unnamed_1
Genes (144): ACTB, ACTC1, ACY1, ADH1B, ADIPOQ, AGXT, AHCY, AKR1A1, ALDH1A1, ALDOA, ALDOB, APOA4, APOC4, APOF, ASL, ASS1, ATRN, B4GALT5, BCHE, BHMT, BTD, C1RL, C3, C4BPB, C4B_2, CA1, CAT, CDH5, CFHR2, CFHR4, CFHR5, CLEC3B, CNDP1, CORO1A, CYCS, DCXR, DDAH1, DPYS, ECM1, EEF1A1, EEF2, ENO1, F11, F13B, F5, FABP1, FAH, FBP1, FETUB, FTCD, FTL, GAPDH, GCLC, GOT1, GPI, GSTA1, GSTO1, H2AC17, H2BC12, H3C12, H4C16, HAAO, HABP2, HBA2, HBB, HGFAC, HPD, HPR, HSP90AA1, HSP90AB1, HSP90B1, HSPA1A, HSPA5, HSPA8, ICAM1, ICOSLG, IDH1, IGFBP2, ITGA2B, KRT9, LAMP2, LAP3, LCAT, LCP1, LDHA, LILRA1, LPA, LYVE1, MB, MBL2, MDH1, MINPP1, MMP2, MSN, MST1, MTHFD1, MYL6B, P4HB, PARK7, PCBD1, PDIA3, PDLIM1, PEPD, PGAM2, PGD, PGM1, PIGR, PKM, PRDX1, PRDX2, PRDX6, PROC, PROZ, PSMA3, PSMA4, PSMA5, PSMB3, PYGL, RPL12, S100A8, S100A9, SELENBP1, SELL, SERPINA5, SERPINB1, SHBG, SOD2, SORD, SULT2A1, TAGLN2, TALDO1, TGFBI, TKT, TNC, TUBB, TYMP, UGP2, VASN, VCAM1, VTN, VWF, YWHAG, YWHAZ, ZYX

Column: 13054_2025_5639_MOESM3_ESM.xlsx-day1_C2_vs_C0-Unnamed_1
Genes (170): ACAA2, ACTB, ACTC1, ACY1, ADH1B, ADIPOQ, AGXT, ALDH1A1, ALDOA, ALDOB, APCS, APOC1, APOC2, APOC3, APOC4, APOF, ASS1, ATRN, B4GALT5, BCHE, BHMT, BTD, C1RL, C3, C4A, C4BPB, C4B_2, C6, C8A, C8B, C9, CA1, CAT, CD5L, CDH5, CFHR1, CFHR2, CFHR4, CFHR5, CFI, CLEC3B, CLU, CNDP1, CORO1A, CST3, CYCS, DCXR, DDT, ECM1, EEF1A1, EEF2, ENO1, F11, F13A1, F13B, F5, FABP1, FAH, FETUB, FGL1, FLNA, FTCD, FTL, GAPDH, GOT1, GPI, GPLD1, GSTA1, GSTO1, H2AC17, H2BC12, H3C12, H4C16, HABP2, HBA2, HBB, HGFAC, HP, HPD, HPR, HSP90AA1, HSP90AB1, HSP90B1, HSPA5, HSPA8, ICAM1, ICOSLG, IDH1, IGFALS, IGFBP2, ITGA2B, ITIH2, JCHAIN, KRT9, LAMP2, LAP3, LCAT, LCP1, LDHA, LILRA1, LOC102723407, LPA, LYVE1, MASP1, MASP2, MAT1A, MB, MBL2, MDH1, MINPP1, MMP2, MSN, MST1, MYH9, MYL6B, P4HB, PCBD1, PDIA3, PDLIM1, PEPD, PGAM2, PGD, PGLYRP2, PGM1, PIGR, PKM, PPBP, PRDX1, PRDX2, PRG4, PROC, PROZ, PSMA3, PSMA4, PSMA5, PSMB2, PSMB3, QDPR, S100A8, S100A9, SAA1, SAA2, SAA4, SELENBP1, SELENOP, SELL, SERPINA10, SERPINA4, SERPINA5, SERPINB1, SHBG, SOD2, SORD, TAGLN2, TALDO1, TGFBI, TKT, TLN1, TNC, TPM4, TUBA1B, TUBB, TYMP, UGP2, VASN, VCL, VTN, YWHAG, YWHAZ, ZYX

Column: 13054_2025_5639_MOESM3_ESM.xlsx-day1_C3_vs_C0-Unnamed_1
Genes (158): ABAT, ACAA2, ACTB, ACTC1, ACY1, ADH1B, ADH4, ADIPOQ, AGXT, AKR1A1, ALDH1A1, ALDOA, ALDOB, APOA1, APOC1, APOC2, APOC3, APOC4, APOF, ASL, ASS1, ATRN, BCHE, BHMT, BTD, C1RL, C3, C4A, C4BPB, C4B_2, C6, CA1, CAT, CD5L, CDH5, CFHR1, CFHR2, CFHR4, CFHR5, CFI, CLEC3B, CLU, CNDP1, CNDP2, CORO1A, CRP, CYCS, DCXR, DDT, ECM1, EEF1A1, EEF2, ENO1, F11, F13A1, F13B, F5, FABP1, FAH, FBP1, FETUB, FTL, GAPDH, GOT1, GPLD1, GSTA1, GSTO1, H2AC17, H2BC12, H3C12, H4C16, HABP2, HBA2, HBB, HGFAC, HP, HPR, HRG, HSP90AA1, HSP90AB1, HSP90B1, HSPA1A, HSPA5, HSPA8, ICAM1, ICOSLG, IDH1, IGFALS, ITGA2B, ITIH2, LAMP2, LAP3, LCAT, LCP1, LDHA, LILRA1, LPA, LYVE1, MASP1, MB, MBL2, MDH1, MINPP1, MMP2, MSN, MST1, MYH9, MYL6B, P4HB, PCBD1, PDIA3, PDLIM1, PEPD, PGAM2, PGD, PGLYRP2, PIGR, PKM, PON1, PPBP, PRDX1, PRDX2, PRDX6, PROC, PROZ, PRTN3, PSMA2, PSMA3, PSMA4, PSMA5, PSMB2, PZP, RIDA, RPL12, S100A8, S100A9, SAA4, SELENBP1, SELENOP, SELL, SERPINA4, SERPINA5, SHBG, SOD2, SORD, TAGLN2, TALDO1, TGFBI, TKT, TYMP, UGP2, VASN, VCL, VSIG4, VTN, VWF, YWHAZ, ZYX

Column: 13054_2025_5639_MOESM3_ESM.xlsx-day1_C3_vs_C1-Unnamed_1
Genes (25): AKR1C4, ALB, APOA1, APOC1, APOC3, APOC4, CNDP1, FCGBP, FETUB, GPLD1, IDH1, IGFALS, JCHAIN, KRT1, KRT18, PGLYRP2, PNPLA8, PON1, PROC, PROZ, RBP4, SERPINA4, TNC, TTR, VSIG4

Column: 13054_2025_5639_MOESM3_ESM.xlsx-day1_C3_vs_C2-Unnamed_1
Genes (12): B4GALT5, CRP, FCGBP, FGL1, LYZ, PRSS2, S100A8, S100A9, SAA1, SAA2, VSIG4, VWF

Column: 13054_2025_5639_MOESM3_ESM.xlsx-day4_C1_vs_C0-Unnamed_1
Genes (92): ACTB, ACTC1, ACY1, ADH1B, ADH1C, AGXT, ALDH1A1, ALDOA, ALDOB, APOF, ATRN, C4A, C4BPB, C4B_2, CA1, CAMP, CAT, CFHR5, CLEC3B, CYCS, DCXR, EEF1A1, EEF2, ENO1, F13B, F5, FABP1, FAH, FBP1, FETUB, GAPDH, GOT1, GSTA1, GSTO1, H2AC17, H2BC12, H3C12, H4C16, HABP2, HBA2, HBB, HGFAC, HSP90AA1, HSP90AB1, HSPA5, HSPA8, ICAM1, IDH1, KRT2, KRT9, LAP3, LCAT, LCP1, LDHA, LYVE1, MB, MDH1, MINPP1, MSN, MST1, MYL6B, P4HB, PDIA3, PEPD, PGAM2, PGM1, PIGR, PKM, PRDX1, PRDX2, PROC, PSMA3, PSMA4, S100A8, S100A9, SELENBP1, SELENOP, SERPINA5, SHBG, SOD2, TALDO1, TKT, TLN1, TNC, TYMP, UGP2, VCAM1, VCL, VTN, YWHAE, YWHAZ, ZYX

Column: 13054_2025_5639_MOESM3_ESM.xlsx-day4_C2_vs_C0-Unnamed_1
Genes (112): ACTB, ACTC1, ACY1, AGXT, ALDH1A1, ALDOA, ALDOB, APCS, APOC3, APOF, ATRN, C3, C4A, C4BPB, C4B_2, C8A, C8B, CAMP, CD5L, CFB, CFHR5, CFI, CLEC3B, CLU, CPB2, CYCS, EEF2, ENO1, ENO3, F11, F13A1, F13B, F5, FABP1, FAH, FETUB, FLNA, GAPDH, GOT1, GPLD1, GPX3, GSTA1, GSTO1, H1-4, H2AC17, H2BC12, H3C12, H4C16, HABP2, HBB, HGFAC, HP, HPR, HRG, HSP90AA1, HSP90AB1, HSPA5, HSPA8, IDH1, IGFALS, JCHAIN, KLKB1, KRT9, LCAT, LCP1, LDHA, LOC102723407, LYVE1, MASP1, MB, MDH1, MINPP1, MSN, MST1, MYH9, MYL6B, P4HB, PARK7, PDIA3, PEPD, PGAM2, PGLYRP2, PGM1, PIGR, PPBP, PRDX1, PROC, PSMA2, PSMA3, PSMA4, PSMA5, RAP1B, RPL12, SELENBP1, SELENOP, SERPINA10, SERPINA4, SERPINA5, SHBG, SOD2, TALDO1, TKT, TLN1, TUBA1B, TUBB, TYMP, UGP2, VCL, VTN, YWHAG, YWHAZ, ZYX

Column: 13054_2025_5639_MOESM3_ESM.xlsx-day4_C3_vs_C0-Unnamed_1
Genes (116): ACTB, ACTC1, ACY1, ADH1B, AGT, AGXT, ALDH1A1, ALDOA, ALDOB, APOA1, APOC1, APOF, APOM, ATRN, C3, C4A, C4BPB, C4B_2, C7, C8B, CA1, CAMP, CAT, CFHR5, CFI, CHI3L1, CLEC3B, CLU, CRP, CTSD, DCXR, EEF1A1, EEF2, ENO1, F11, F13A1, F13B, F5, FABP1, FAH, FBP1, FETUB, GAPDH, GOT1, GPLD1, GSTA1, GSTO1, H2AC17, H2BC12, H3C12, H4C16, HABP2, HBA2, HBB, HGFAC, HP, HPR, HPX, HRG, HSP90AA1, HSP90AB1, HSP90B1, HSPA5, HSPA8, IDH1, IGFALS, KLKB1, KRT9, LAP3, LCAT, LCP1, LDHA, LUM, LYVE1, MB, MINPP1, MSN, MST1, MYH9, MYL6B, P4HB, PDIA3, PEPD, PGAM2, PGD, PIGR, PKM, PRDX2, PRDX6, PROC, PRTN3, PSMA2, PSMA3, PSMA4, PSMA5, RAP1B, S100A8, S100A9, SELENOP, SERPINA4, SERPINA5, SHBG, SOD2, TALDO1, TKT, TLN1, TTR, TUBA1B, TUBB, TYMP, UGP2, VCL, VTN, VWF, YWHAZ, ZYX

Column: 13054_2025_5639_MOESM3_ESM.xlsx-day4_C3_vs_C1-Unnamed_1
Genes (23): APOA1, APOA2, APOC1, APOC3, APOC4, APOM, CRP, CRYZ, FCGBP, FETUB, GPLD1, IGFALS, JCHAIN, MB, PGLYRP2, PON1, PROC, PZP, S100A8, SERPINA4, TKT, TTR, VSIG4

Column: 13054_2025_5639_MOESM3_ESM.xlsx-day4_C3_vs_C2-Unnamed_1
Genes (31): ACTB, ACTC1, ADIPOQ, B2M, B4GALT5, CAT, CFD, CHI3L1, CRP, CYCS, EEF1A1, H2AC17, H2BC12, H3C12, H4C16, HBA2, HSPA5, IGFBP4, JCHAIN, LCP1, LRG1, MB, MYH9, PGM1, S100A8, S100A9, SAA1, SAA2, TALDO1, VSIG4, VWF

Column: 13054_2025_5639_MOESM5_ESM.docx-1-Feature_1
Genes (17): ACTB, C1QA, C1QB, CA1, FGA, FGB, FLNA, H2BC12, HBB, IGLL1, ITIH2, KRT1, KRT10, PPBP, PRDX2, S100A8, SAA1

Column: 13054_2025_5639_MOESM5_ESM.docx-1-Feature_2
Genes (18): ACTC1, C1QB, C1QC, FGB, FGG, H2AC17, HBA2, HBB, IGLL1, ITIH1, KRT10, KRT2, KRT9, PF4, PRDX2, S100A9, SAA2, TLN1

Column: 13054_2025_5639_MOESM5_ESM.docx-2-Gene
Genes (161): A1BG, A2M, ACTB, AFM, AGT, AHSG, ALB, ALDOA, ALDOB, AMBP, APCS, APOA1, APOA2, APOA4, APOB, APOC1, APOC3, APOC4, APOD, APOE, APOF, APOH, APOL1, APOM, ATRN, AZGP1, B2M, B4GALT5, BTD, C18orf63, C1QC, C1R, C1RL, C2, C3, C4A, C4BPA, C4BPB, C4B_2, C5, C6, C7, C8A, C8B, C8G, C9, CAMP, CAT, CD14, CD5L, CFB, CFH, CFHR1, CFHR4, CFHR5, CFI, CLEC3B, CLU, CP, CPB2, CPN2, CST3, CTSD, ECM1, EFEMP1, F10, F11, F12, F13A1, F13B, F2, F5, F9, FBLN1, FCGBP, FCN3, FETUB, FGL1, FN1, GAPDH, GC, GP1BA, GPLD1, GPX3, GSN, GSTO1, H2AC17, HABP2, HGFAC, HP, HPR, HPX, HRG, HSPA5, IGFALS, IGFBP2, ITIH2, ITIH3, ITIH4, KLKB1, KNG1, KRT1, LBP, LCAT, LCP1, LDHA, LDHB, LGALS3BP, LPA, LRG1, LUM, LYZ, MAN1A1, MASP1, MASP2, MB, MBL2, MST1, ORM1, ORM2, PGLYRP2, PLG, PLTP, PNPLA8, PON1, PPBP, PRDX2, PRG4, PROC, PROS1, PROZ, PZP, QSOX1, RBP4, S100A8, SAA1, SAA4, SELENOP, SELL, SERPINA1, SERPINA10, SERPINA3, SERPINA4, SERPINA5, SERPINA6, SERPINA7, SERPINC1, SERPIND1, SERPINF1, SERPINF2, SERPING1, SHBG, SOD3, TF, TFRC, TGFBI, TTR, VCAM1, VCL, VTN, VWF

Column: 13054_2025_5639_MOESM5_ESM.docx-3-Feature_2
Genes (17): ACTC1, C1S, CA2, FLNA, GAPDH, HSP90AA1, ITIH1, KRT10, KRT2, KRT9, ORM2, PF4, S100A9, SAA2, THBS1, TKT, TLN1

Column: 13054_2025_5639_MOESM5_ESM.docx-6-Day_1_1
Genes (17): APOA4, B4GALT5, CST3, FCGBP, ICAM1, IGFBP2, KRT1, KRT9, LILRA1, LYVE1, LYZ, PIGR, PRTN3, TGFBI, VCAM1, VSIG4, VWF

Column: 13054_2025_5639_MOESM5_ESM.docx-6-Day_1_3
Genes (60): ADIPOQ, ALB, APOA1, APOA2, APOC1, APOC2, APOC3, APOC4, APOF, APOM, ATRN, BCHE, C3, C4A, C4BPB, C4B_2, C8B, CAMP, CFHR1, CFHR4, CFI, CLEC3B, CLU, CNDP1, CPB2, ECM1, F11, F13A1, F13B, F5, F9, FETUB, GPLD1, GPX3, HABP2, HGFAC, HPR, HPX, HRG, IGFALS, ITIH2, KLKB1, LCAT, LPA, MASP1, MST1, PGLYRP2, PON1, PRG4, PROC, PROZ, PZP, RBP4, SELENOP, SERPINA4, SERPINA5, SERPIND1, SHBG, TTR, VTN

Column: 13054_2025_5639_MOESM5_ESM.docx-6-Day_1_5
Genes (37): APCS, BTD, C1RL, C6, C8A, C8B, C9, CFB, CFHR5, CRP, F11, F5, F9, FGL1, FLNA, HABP2, HP, ITGA2B, LRG1, MASP1, MASP2, MBL2, MST1, MYH9, PPBP, PRG4, RAP1B, SAA1, SAA2, SAA4, SELL, SERPINA10, TLN1, TUBA1B, VCL, VTN, ZYX

Column: 13054_2025_5639_MOESM5_ESM.docx-6-Day_1_7
Genes (54): ACTB, ACTC1, ADH1B, AGT, AGXT, ALDH1A1, ALDOA, ALDOB, B2M, B4GALT5, C7, CA1, CAT, CFD, CHI3L1, CTSD, EEF1A1, ENO1, GAPDH, GOT1, GSTA1, GSTO1, H2AC17, H2BC12, H4C16, HBA2, HBB, HSP90AA1, HSP90AB1, HSP90B1, HSPA5, HSPA8, IDH1, LCP1, LDHA, LUM, MB, MSN, P4HB, PDIA3, PEPD, PRDX2, PRDX6, PRTN3, S100A8, S100A9, SELENBP1, SOD2, TALDO1, TKT, UGP2, VSIG4, VWF, YWHAZ
